Paper: PMC12514526
Gene lists read by software from the paper's tables and supplementary files (Rummagene). Names were converted to human gene symbols, whatever the organism studied; row order is not kept.

Column: main.nxml-Table_1-Name
Genes (6): FDX1, GSS, DLAT, MMP13, HSPA1A, DLST
